Paper: PMC9117647
Gene lists read by software from the paper's tables and supplementary files (Rummagene). Names were converted to human gene symbols, whatever the organism studied; row order is not kept.

Column: fgene-13-868408.nxml--Gene
Caption: the remaining 10 SNPs were included to establish the genetic IVs for vitamin C (**Table 1**)  Vitamin C SNPs used to construct the instrument variableRER1SLC23A3SLC23A1RGS14FADS1SNRPFCHPT1AKT1MAFBCAS3
Genes (10): SLC23A3 RER1 FADS1 SNRPF SLC23A1 AKT1 MAF CHPT1 BCAS3 RGS14
